Paper: PMC9489788
Source: Rummagene, which extracts columns of genes from supplementary tables. Genes are given as human symbols even where the study used another organism, and not in the table's order.

Column: 41419_2022_5245_MOESM1_ESM.docx-2-Antibody
Caption: and pathological features of these patients were collected and are presented in Supplementary Table S**1**  Supplementary Tables
Genes (8): AGO2, DLG4, YTHDF1, YTHDF3, YTHDC1, YTHDF2, G6PD, GAPDH
